Paper: PMC4045902
Gene lists read by software from the paper's tables and supplementary files (Rummagene). Names were converted to human gene symbols, whatever the organism studied; row order is not kept.

Column: pone.0099069.s009.pdf-1-Unnamed_5
Caption: of these 2,485 markers, only 164 markers are found to be deleterious (see Supplement **Table S5**)  List of the 164 deleterious variants that show significant differences in allele frequencies between KWS samples and continental populations. (PDF)  Click here for additional data file
Genes (8): TSHZ1, ATM, SFXN1, GUCY2C, TAT, SERPINA1, AGA, AGT

Column: pone.0099069.s009.pdf-6-TCT
Genes (7): DOCK11, AGA, ATM, CGA, GGT1, FLVCR2, SERPINA1

Column: pone.0099069.s009.pdf-7-CGA
Genes (7): AGA, GCG, MPG, QPCT, CGA, ITGA2B, DOCK11
